Paper: PMC12757522
Source: Rummagene, which extracts columns of genes from supplementary tables. Genes are given as human symbols even where the study used another organism, and not in the table's order.

Column: main.nxml-Table_1-Target1
Genes (7): MAOA, DBH, MAOB, TH, DDC, COMT, SLC6A4
